Source: Rummagene, which extracts columns of genes from supplementary tables. Genes are given as human symbols even where the study used another organism, and not in the table's order.

Genes (6): C2 C3 C4A C5 C6 C7
Column: Table_1.xlsx-ST3-Supplementary_Table_3_The_grouping_information_of_eight_clades_accommodated_373_Streptomyces_genomes_in_the_reference_species_tree
Caption: NCBI Assembly (344 genomes), GCM Type (43 genomes), and JGI IMG (16 genomes) databases (**Supplementary Table 1**)  Click here for additional data file

Paper: PMC10090380
